Source: Rummagene, which extracts columns of genes from supplementary tables. Genes are given as human symbols even where the study used another organism, and not in the table's order.

Genes (1450): MPP3, DGKD, CAMK4, LIN7B, PRKACB, OLFM2, ARPC3, RAC3, FYTTD1, COBL, CACNA1C, NECAB3, NXPH1, SYNE1, DNAJC6, SH3GL2, IRAK1BP1, HRK, ATP8B2, SLC60A1, PPP1R1B, FOSL2, SEZ6, CHGA, ARMC10, ACVR1B, NAP1L2, PRKAB2, MAST1, EPHA7, CX3CL1, CYP4X1, HTR2C, KCNQ2, SLC66A2, INPP4B, CDH13, RPS6KA2, SMOC2, HECW1, ZRSR2, SYT1, CLSTN3, ANKRD12, NOS1AP, DIRAS1, DOC2A, GEMIN6, NTRK2, SLC7A14, TIAM1, GNAQ, PRMT2, MN1, RBFOX1, PPP2R5C, FBXW7, CHORDC1, SLC2A6, RTN4RL1, HTR7, FNBP1L, HERC1, CROCC, GRIA2, CAMTA1, KLF16, PRMT8, UBE2D3, GNAZ, CDH15, RLF, TMEM41A, ESRRG, PDE1A, ZSWIM1, UBE2J1, MEF2C, SERGEF, DNM1, PHF13, PJA2, NUDCD3, PARP6, PRKAR1B, GABRA1, LYNX1, BCL11A, CISH, CNKSR2, OSBPL3, NUCKS1, PRSS12, RAB9B, SESTD1, BSN, NXPH3, TNIK, FIBCD1, NEGR1, GLRA2, SV2B, ATP8A2, YLPM1, TRPC1, RAB3A, NR4A3, HPCA, VAV2, OPRL1, CSNK1G1, NHLH2, PIP5KL1, ITPKA, ST8SIA1, SLC7A1, REEP2, NRG3, NTF3, CELF4, NEURL1, SCN3A, WNT4, CHRNB2, MMP24, TRIM3, GABPB1, SVOP, RPH3A, NTNG1, PIP5K1C, FLNB, STMN2, RBMS3, RBP4, NEXN, RIC8B, WAC, B3GALNT1, SEC61A2, RIMS1, ACOT9, CAMK2A, LRRFIP1, RIMBP2, TBR1, SEH1L, ENO2, KCNA4, KIF2A, RIN1, SFRP4, CAMK2B, CBLN2, BEX2, CACNA1B, RASSF5, THUMPD1, HS6ST2, YWHAH, ZWINT, MEF2A, ENSA, BAIAP2, PCNX1, PPP2R2C, USP34, OLFM1, GNG3, GPRIN3, ZIK1, PPP3CB, RPRM, SPOCK1, GFRA2, CAMK1D, OLFM3, RGS10, INPP1, GNG2, NPAS4, RAD23B, SUSD2, FBXO45, RASGRP1, CACNA2D3, NETO1, RAB3B, LRFN2, CPLX3, B4GALNT1, CIAPIN1, CPNE4, LONRF2, STC1, STXBP1, MCF2L, CAMK2D, TMEM132A, PCDHB7, KCNV1, PTPRR, CALY, NRSN2, FBXW9, LPL, FGF14, PITPNM1, DCX, MECP2, SYNJ1, RNF157, SNAP91, TRIM32, PRPS2, PPP2R5E, ARHGDIB, WDR47, WNT9A, NOCT, TMX4, TRO, GIGYF2, CACNB1, KCNC1, IKZF4, LYSMD4, EXOC6, WDR17, SNX10, EEF1A2, ARAF, ISLR2, ANK1, CHD5, CTU1, SAMD12, ANKRD50, GLCE, ACVR2A, GRIN1, OTUD7A, SF3A1, NANOS1, SMS, DYRK2, CERS6, NAPG, LRRN2, FHOD3, SLC12A5, BTBD6, KCNMB2, CCK, LRFN5, NRXN3, PLD3, USP11, CCKBR, PPM1A, ACKR1, DUSP14, RUSC1, RAB3D, CHAC1, CLIP1, NAGK, RBBP7, CYS1, TTC9, TTLL1, YWHAB, NEUROD6, OCIAD2, PIM2, FRMD3, SOSTDC1, NCALD, LZTFL1, GNB1, UCHL5, RHOV, CADPS2, CHCHD4, SLC2A3, CDH9, MYO1B, SCG5, CAMTA2, CRYM, RSPO2, SST, DNM3, ADGRL2, WDR48, PAK6, L3MBTL3, PDZD4, RPL15, CRHBP, PTGER3, SYT13, GPR135, INA, CPLX2, MAPK8IP2, SH3RF3, MYL4, LGI1, GRM7, PNPO, YKT6, KLHL1, SLU7, BTBD10, NRGN, CNTNAP4, NTSR1, SYP, KCNB1, HAP1, AP3M2, RNF187, WSB2, SERPINI1, BACE1, ELAVL4, ECEL1, RHEBL1, MGAT4B, UBE2B, NECAB1, TERF2, RAB11FIP5, ADCY5, NEFL, SRPK2, GAB2, CSTF3, FBXO11, TBC1D25, MAPK10, BAG4, SNCB, LIMD2, GRB10, FLOT2, PDXP, STMN3, SYN1, NECAB2, UBE2O, EPHA5, R3HDM1, CRABP1, SMARCA1, ZDHHC23, COX6A2, RASL10A, TTC7B, DENND2A, ATP2B1, SEZ6L2, CALN1, MYO9A, RANBP6, ABTB3, NRSN1, HTR5A, USP46, TH, LRRC4C, NDRG3, HNRNPD, IVNS1ABP, PDP1, NAE1, CNTNAP2, SUB1, TOMM70, NDRG4, FILIP1, RASSF3, DHPS, KCNAB1, ICAM5, DUSP4, TRIM33, PTHLH, SOCS2, CRIM1, EGR3, CDK5R1, TLN1, PTEN, L1CAM, ACSL4, TIPE1, DMXL2, SLITRK4, ADARB1, AGAP3, YPEL4, CELSR2, KCNH1, EBF1, EHBP1L1, SLITRK1, SLC32A1, SP4, DBN1, RAB3IP, GABRD, SLC17A6, SLC17A7, PREPL, TANC2, RTF1, BAIAP3, TMED8, DLG3, BRAF, SEMA3A, GAD1, SCN1A, SSTR2, GNB5, MPPED1, LIMK2, UGCG, LINGO1, ANKRD13D, ZYG11B, RIMS3, MKRN3, ERC2, SLC36A1, CTXN1, APBA1, TMEM179, CCDC32, FKBP1B, TTC9B, PNMA1, KIF3C, NICN1, KCNA5, CSNK1E, SPOCK3, SCN3B, SCN2B, MCTS1, TENM1, JAZF1, PDIK1L, RUNX1T1, USP12, SS18L1, VGF, CELF1, EFNB2, EPHA3, ITGA3, TRAPPC6B, APPL1, PPA1, DNAJB6, PRPF31, GRAMD1B, MGST3, CACNA1A, ATP6V0C, ST3GAL5, TIMP2, TPM1, RGS19, SATB2, SCOC, QTMAN, HIPK3, COL6A3, AP2A2, RAB40B, BCL11B, HCFC1, UCHL1, CBX6, PSMC6, SERBP1, USP7, GRM8, DLG4, LDB2, RPS15A, AAK1, PCSK2, ATP2A2, LY6E, DIRAS2, SERTAD4, NPR3, ME3, PITPNA, ATP5IF1, ZMYND19, ELAVL2, DAPK1, NSD3, DYNC1I1, CHODL, TTC3, NXPH2, YWHAG, MEF2D, TSPAN13, OGFRL1, PRKCH, CBLN1, PSIP1, DENND3, PDE2A, CHRM1, EID2, ICA1, ARHGDIG, GRM2, HCRTR1, KIF5C, COIL, PKIA, AP1G1, KCNQ3, SP8, DENR, PLXNC1, TRIM37, CCDC112, C1QTNF4, CPNE8, AP3B2, TNRC6C, SLC7A8, PLCXD1, NDN, CNTN3, FOXG1, TUBB3, KIFAP3, CDKL2, CDC42EP3, REPS2, CLSTN1, PTPN5, PLCL2, GUCY1B1, NEFH, NPTN, EPHB6, LRRC24, RPL23, SUGP2, SRSF7, TLN2, PHTF2, SLC10A4, EPHA4, CARD10, CYP46A1, NEFM, RTN2, RBFOX2, KCNH2, HSBP1, ADAMTS3, BRD8, SCN4B, KLHDC8A, PEX5, B4GALT6, FGF13, ATRNL1, GMPS, USP9X, YPEL1, BCAS2, GREM2, PRUNE1, TACC2, CACNA1H, GUCY1A1, CACNG5, PRRT3, CARTPT, PLXNA1, CPNE6, NUCB2, UAP1, TNKS2, ITFG1, EPHB2, ABLIM1, SULT4A1, KLHL12, OSBPL6, GPR26, MCUB, GLCCI1, NDEL1, CACNB3, MAGEE1, CITED2, SSBP2, GSK3B, JAKMIP1, C2CD2L, SPATA2L, ARG2, ARHGEF7, WIPF3, LMBR1, PODXL2, CHM, HOMER1, WDR77, MAPT, PSD, BEX4, MYO5A, PNCK, LY6H, PCMT1, CRMP1, KCNS2, RUFY3, VASH2, KLHL29, UBE3A, DR1, MAGI1, STRBP, PRPS1, PRKAR2B, TMOD3, PNOC, CALM2, NRIP3, SLC7A3, SORBS2, ARFIP2, TMEM74, FSD1, CNIH2, SH3YL1, ATE1, RASGEF1C, GPRASP1, PGBD5, ARHGAP15, ADCYAP1, RGS7BP, LSM11, SRGAP2, ALDH1B1, KCNK12, PCDH19, PRKAA2, ZCCHC10, GAD2, FSTL5, DCUN1D5, NCDN, EIF4E2, HSDL1, RYR2, TSPYL5, SAE1, DPP6, CHMP2B, ATXN1, STX1A, APAF1, USP14, ASAP1, IFT88, AP2M1, DGKZ, JPH3, MATK, ATP2B3, ZNRF2, JAKMIP2, GJA5, NSMCE3, NUP58, KLHL23, ARF3, ICA1L, NCK2, CCDC106, PPP1R12B, CALCA, B4GALT5, NUB1, NEDD4L, NOL4, CDADC1, NPNT, COL6A1, TRAPPC5, PTPRK, KL, FHL2, MYT1L, RERG, TARDBP, GPRIN1, HCN1, TCEAL3, INPP5F, CXADR, NR4A2, PDLIM7, CACNB4, JPH4, FXYD7, INPP4A, LSM8, SHOC2, STXBP5L, EGFL7, LGI2, SLIT1, CACNA1E, JPT1, UBE3C, ABCC8, HOOK1, ASTN2, EPM2AIP1, ST6GAL2, STOML1, SMPD3, MAX, SNX16, CAMK2N2, CLIC6, CELF5, MTMR9, SLC1A6, RAB27B, HS3ST2, GPR39, DNAJA1, CELF2, PPM1E, CAND1, ADGRA1, KCNJ9, CD34, TMEM35A, ZMAT4, GNAL, ATP2B2, LANCL2, ASPH, MACROH2A2, TASP1, NFYB, RPL23A, ATL1, TESC, RUFY2, LMO7, G3BP2, ATP6V0A1, KLHL8, SLC39A10, CACNG2, CLSTN2, UBE2W, FST, GRM5, FEZF2, IRGQ, DLX1, TRANK1, ENC1, KLHDC2, EGR4, GABRA3, HIVEP2, MYCN, NARS1, SLC25A14, CCNI, ATF2, OTUB1, LCMT1, LHX9, XKR4, GNG13, NNMT, FABP3, GABARAPL2, TFPI, PWP2, PANX2, CHRNA3, SEC23A, RASL11B, TAB3, GALNT9, GRP, TES, CDK17, TRIM67, SACS, MMP17, PLCB4, MBD5, ACTR3B, ACTR3, SLC2A13, CRHR1, RASGRF1, ADARB2, KHDRBS3, FADS3, RIT2, CABP1, STAU2, HIVEP3, SYNM, GGA2, YME1L1, MYL6, OGN, SLC6A7, YWHAZ, CRH, LMO3, TMEM64, CNNM1, MAPK1, PAQR9, DPP10, CCDC120, AP2B1, ISL1, SLC35F4, CCDC71, RAMP3, SNRPD3, CDKN1A, RPRML, ARHGAP20, TAC1, SULF1, UBE2Z, MAF, ADGRG2, GRIA3, GPR22, ASNS, PLCXD3, FOXP2, THY1, CACNB2, TTC19, BLOC1S6, ARMCX3, LST1, TTL, CACNA1G, STXBP5, HARS2, CERS4, TSPOAP1, FBXL16, RHOF, SYN2, SOWAHB, LRRTM3, TRHDE, CACNA2D1, KCNQ5, CMAS, MAP2K4, TNNC1, RTN1, LMTK2, DGCR8, FANK1, TMTC4, TPM3, CDH7, ARMC8, NBEA, LHFPL4, VDAC3, MOXD1, GTF2H5, PJA1, SNAP25, KHDRBS2, HERC3, TUBA1B, DCN, CORO1A, RASGRP2, ETS2, ITSN1, CEND1, THOC1, LRRTM1, GABRA5, SYNGR1, GFOD2, TMEM181, MCTP1, CDH22, IQSEC2, ATP1A3, ST8SIA2, RGS2, FGF12, CUL2, ABI2, DGKG, CTTNBP2, SGIP1, CELSR3, TENM2, KCNIP4, RASGEF1A, LRRTM4, TMSB10, MKRN1, PAPPA2, CDKN2D, PLXDC1, ADD2, YTHDF1, PRICKLE2, SLC4A3, FAT4, PCBP2, SLA, TTR, PLS3, NCOA7, KIFC2, PPP1R14C, MAL2, KCNIP2, PITPNM3, TSHZ3, SYNJ2BP, UNC5D, TUBG2, USP15, CMPK1, ACTN2, ATP6V1G2, SMARCAL1, PKIB, TRPC3, CELF6, STK11, CLDN2, ARK2C, GRIP1, GPR85, KALRN, RTN4R, SIPA1L1, AP1S2, SYT7, SGTB, CNIH3, MTMR7, PRDM8, KCNT1, FKBP3, AKAP6, GDAP1L1, GDA, KCNAB2, EBF3, CHN1, MADD, CBLN4, NALF2, TMEM130, SPIN1, FBXO41, TBC1D9, CYGB, WFS1, MAPKBP1, SSTR3, PXYLP1, TRPV2, PTPN3, GNE, HPCAL4, ACO1, SYNPO, SYT16, GPR83, SLC6A15, SYT4, ZBTB10, NAP1L5, ARRB2, PLA2G15, SNCA, EIF1AY, TSNAX, ARHGAP6, CAMSAP1, DPYSL3, EXOC3, SEMA3C, IMPDH1, TSPYL1, FBXO25, SYNRG, ADSS2, NPY, CD200, GPR61, ABLIM3, DBNDD1, MAP3K12, CREG2, RGS8, NAT14, FADD, TCF20, DNAJC5, DDX5, PAPOLG, PREP, SLIT3, CAMK1G, PLCXD2, RND1, BBS5, C1QL1, ITPR1, CDHR1, CDC42, CXXC4, UBE2V2, RAI14, PRRT1, CPEB3, CABLES2, COCH, CDK14, CALB1, PBX2, ST8SIA4, NETO2, TSPAN5, FBXL2, HTR1B, SYT9, INHA, MSC, PCBP3, WDR37, PACS1, HPCAL1, SPOCK2, NRIP1, PLK2, CALB2, NPTX2, RGMB, GARNL3, RABGEF1, CSRP2, NEUROD1, MOAP1, PLVAP, MAP3K5, SLC4A10, VSNL1, DCAF5, BHLHE22, ANXA7, KCNMB4, OSBPL5, MARK1, VWC2, ATP6AP2, ZBTB11, NOS1, SLC30A3, WDR6, MTMR4, RAPH1, NPY5R, ZBTB45, NMNAT2, USP33, RXRG, PPP1R13B, UBE2N, RTN4RL2, DCAF7, PFKP, AHI1, NOVA2, CADPS, SLC9A6, ZMYM2, ERC1, PIGK, MGAT5B, FGF9, DOK4, PPP3R1, COPG1, STK32C, RAB26, NDFIP1, NFX1, NECTIN3, LYPD1, SOD2, HAS3, BOK, DSEL, MKX, NPTX1, THSD7B, MAP3K9, PCDH8, NTS, RBBP6, CCNC, DNAJB5, ZMYM3, LMO1, AK5, CNTN6, FRAT2, SYNPR, GPSM1, UNC13A, RNFT2, PPP3CA, BEX1, HAPLN4, GABRG2, ST8SIA6, SLC25A22, AFF3, IFNGR2, ST8SIA3, NCAM1, CCDC9, MLLT11, GSPT2, EFNA3, RIMS4, SLC8A1, NEMF, CALM1, GRIA1, KIF3B, DHX57, B4GALNT4, PPFIA2, HPRT1, B3GALT2, ATP13A2, BID, LRRC3, CPNE5, CCNT2, SETD5, SH2D5, USP13, SMARCA2, CD99L2, DUSP8, C1QTNF2, ADCY1, NOL3, CALM3, FOXP1, CHCHD6, DSP, CYP26B1, PDZD2, NIPSNAP1, RGS4, IDH3A, SFXN3, MYADM, EIF4A2, POLR1G, TMEM121B, EPHA8, TRIM23, XPR1, VIP, TIAM2, HK1, PTK2B, DNM1L, PLXNA2, NPY2R, GDAP1, DLG2, ELP3, MSRA, S100A10, CXCL12, RAPGEF2, FLRT3, RABGAP1L, ATP6V1D, GRIK1, HACE1, TRIM46, TRPM2, KCNC2, NCS1, DDN, TMEM183A, PNMA2, ENTPD4, DLAT, MPPE1, PPFIA4, HSPA12A, FCHO1, BBS4, ARMCX2, OPN3, AJAP1, FRY, TSHZ2, CGREF1, HOOK2, CACNG3, IPO4, ZFAND5, PRKCE, ISYNA1, REM2, PGM2L1, NECAP1, PDE4D, TMEM169, CYB561, TAMALIN, TM6SF1, RAP1GAP2, NIP7, ATP6V1B2, RANGAP1, TSR2, SLC9A5, RHOT1, TNPO2, PRRG3, FBXO31, SLCO5A1, GMCL1, KDM2B, VAMP2, DISP2, FBXO7, GBA2, CTNNA2, CPLX1, NELL2, SLF1, EVL, PRKCB, NRN1, ARMCX1, RESP18, MAPK8, PROKR2, PPM1H, TRPC4, SETD4, LIN7A, DGKE, ABCG4, FBXO9, KCTD8, ASXL1, DPYSL5, PTPRN, AMPH, EGR2, RELN, ERGIC2, FAR2, TBCA, MAPK11, SLC25A12, EPC2, NCEH1, RNF14, RPS6KL1, VPS45, PDGFB, PCP4, PGRMC1, CAMKK2, TBPL1, PDE10A, KLHL22, THBS2, RPS20, R3HDM2, CHL1, SYT5, FAIM2, TUSC3, SOCS7, DTL, ATP6V1C1, TLK1, SYNDIG1L, ARMC6, PPP1R11, RNMT, CNR1, NELL1, BRSK2, GDI1, RAB14, EFNA5, LRCH1, BYSL, CDH8, DLGAP4, STMN1, PCLO, SLC24A3, PLCH1, GOT1, GRIA4, ZBTB14, TRAFD1, RHBDL1, KCNJ3, PTBP2, SYNGR3, SEMA3E, CHGB, ATP6V1A, AGTPBP1, FLRT2, CHD3, RNF11, MAP4K5, SCN8A, RAB15, FOXJ3, PCDHB3, CPNE7, CDS1, ACTL6B, DCK, ARID4A, LRRC3B, NAPB, CAMKV, VKORC1L1, RGS11, WDR54, CYB5R1, DCAF6, SLC7A4, CADM3, MAT2A, NAP1L3, WASF1, CNTN4, ADAR, KCND2, DOC2B, ATP10A, TBC1D24, STX3, PACSIN1, KCNMA1, GABRB3, LMO4, RAB3C, ACHE, NPRL2, DOCK3, NSF, NPY1R, KIF3A, NPTXR, CCBE1, MYH10, CASD1, NKRF, SMYD5, ELMOD1, SSX2IP, BASP1, KBTBD7, GOLT1B, GPR12, RGS9, SCG2, SORCS3, REEP1, PTPRN2, ASIC2, AKT3, JADE3, FXYD5, KLF5, RFXAP, GPR88, HABP4, KCNF1, SNRPN, BDNF, RARB, RHOBTB1, SLC6A17, GAP43, ZIC1, ZCCHC12, MAPRE2, SSBP3, NDUFA10, GPR6, RBM24, LRP11, PLXND1, SGPP2, HS6ST1
Column: 12031_2015_641_MOESM8_ESM.xls-Sheet1-Neurons
Caption: al. 2008. These lists included 1465 neuron-, 1529 oligodendrocyte-, and 1829 astrocyte-specific genes (Table **S4**)  Cell-type-specific genes. A table listing genes enriched in specific cell-types (i.e., neurons, oligodendrocytes and astrocytes) as extracted from (Cahoy et al. 2008). (XLS 400 kb)

Genes (1447): ATP2B3, RGS9, RNF157, ITPR1, UGCG, GAD2, BID, TARDBP, GBA2, SCOC, RAPH1, NUP58, JAKMIP1, CNIH3, RGS10, CPNE4, ST8SIA4, ATP6V0C, HAPLN4, RNF14, SCN2B, CYGB, HNRNPD, CHRNB2, BHLHE22, GDAP1, CEND1, ABCC8, KIF3C, NETO2, RAPGEF2, MKRN3, GPRIN3, TTL, DISP2, ETS2, R3HDM1, SMOC2, ACTL6B, TRIM37, GRM7, UCHL5, GABPB1, SEPTIN6, ERGIC2, HARS2, TTLL1, PCDHB3, ISYNA1, CRABP1, CACNA1B, ATP6V1D, THUMPD1, SPOCK1, NOL3, CLIC6, KCNAB1, WASF1, RHOF, NEURL1, PPM1E, TMEM121B, NPTX1, CALN1, INHA, NOVA2, NETO1, PPA1, MAPKBP1, ZYG11B, HTR2C, SCN3B, PHTF2, SLITRK4, EIF4E2, TESC, SEH1L, ZFAND5, GUCY1B1, SEZ6, PCDH8, CARD10, ICAM5, NOS1, HCFC1, FBXW7, SLIT1, STAU2, CCDC32, LIN7A, KHDRBS3, NOS1AP, CYB5R1, NAPB, PIP5KL1, MKX, GNG2, NECAB2, FBXL2, CYP46A1, UNC13A, RAB3D, CAMK2N2, CLSTN2, ANKRD50, FHL2, RNFT2, PIP5K1C, HOMER1, SGTB, PLD3, DR1, PITPNM1, USP11, LMBR1, MCTS1, SRPK2, SATB2, FOXG1, BCAS2, ELP3, BRD8, CMAS, GNB5, DSEL, ZIC1, ATP2B2, SSBP2, COIL, PCMT1, RPRML, ATP8B2, SYT13, TCEAL3, NAP1L2, MATK, APPL1, GPR83, C1QTNF2, CHODL, MAPK8, UBE2B, KIF3B, UBE2D3, DCAF5, OSBPL3, SLU7, SPOCK3, CCBE1, YPEL4, TMEM130, AHI1, PREP, NHLH2, PPP2R5C, XKR4, ACTR3B, RBFOX2, NEUROD1, EBF1, DBN1, CERS6, CPNE7, SSBP3, L3MBTL3, ATP13A2, LRCH1, ARMC6, THOC1, UBE2Z, GDI1, RYR2, FKBP3, NRG3, KCNK12, MYADM, RASGRP2, PCDH19, SFXN3, ZCCHC10, KCNS2, PODXL2, SIPA1L1, C1QTNF4, EXOC3, MMP24, CACNA1H, RPRM, RARB, B4GALNT4, RNF187, COL6A3, PLCL2, FHOD3, KLHDC8A, CALCA, CPNE8, DCN, SNRPD3, MARCHF1, MYL6B, ST8SIA2, PCBP2, SERPINI1, CBLN2, CDKL2, PRKCE, PNOC, BEX1, PSMC6, CNIH2, PRPS2, TH, MYT1L, KCNQ3, CADM3, GLCE, SYN2, CUL2, GDA, ANK1, LYPD1, KIF5C, RAB3C, CLDN2, OLFM1, RPS15A, PLXNC1, CTXN1, YLPM1, RBM24, LMTK2, TMOD3, ABLIM1, YTHDF1, FBXL16, CALM2, TACC2, LDB2, FCHO1, RAB3B, GRM8, THBS2, PLXDC1, TRIM23, PBX2, SLC66A2, NDRG3, MOAP1, FANK1, RHOBTB1, ABLIM3, KCNJ9, PEX5, GPR135, DLG3, CCKBR, PRKACB, KCNMA1, GEMIN6, PHF13, GIGYF2, RPS20, SORBS2, CACNB4, ADGRA1, FADS3, PIM2, SLC10A4, ENO2, ARHGDIG, DUSP8, VSNL1, TLK1, RBFOX1, SYT7, ANKRD12, S100A10, SYNDIG1L, KDM2B, GPR61, FNBP1L, UBE3A, CSNK1E, CAMSAP1, CNNM1, DCX, GDAP1L1, COBL, ADCYAP1, NXPH2, CACNA1C, CADPS2, FBXO7, FAIM2, NCK2, MCTP1, BRINP1, TRPC1, SEMA3A, RGS17, CRIM1, JADE3, ALDH1B1, KLHDC2, POLR1G, ECEL1, DNAJB6, SF3A1, ZWINT, ITSN1, NOCT, SST, RHOV, EPHA5, B3GALNT1, USP33, NOL4, SETD4, GRIP1, FAR2, COPG1, ARHGAP20, DBNDD1, CSRP2, VWC2, CHL1, RABGAP1L, B4GALT6, CTU1, ANKRD13D, DPP6, RTF1, CCDC106, NRN1, MCF2L, CAMTA2, IMPDH1, CHAC1, CLIP1, LIMD2, USP34, ADCY1, COL6A1, IFT88, CCDC9, PREPL, ATE1, FBXO25, KCNB1, ABTB3, HTR7, DLG2, TMEM132A, SEC23A, PXYLP1, SRSF7, C1QL3, TSPYL5, RIN1, REPS2, RASL10A, ADCY5, IFNGR2, INPP4A, JAZF1, PAQR9, PCLO, B4GALT5, SLC7A14, SYT5, HSPA12A, FKBP1B, LRRC3B, ELAVL4, TRPV2, PRMT8, PPP1R13B, TERF2, BRAF, PPP3CA, PLXNA2, CDC42EP3, TANC2, FGF13, WDR6, MTMR9, EPM2AIP1, HIPK3, TENM1, PLCXD3, ASPH, CMPK1, TTR, SAE1, OPN3, HERC3, SLC7A1, EPHA4, CXADR, ZMYM2, KLHL1, ARMCX1, PRDM8, TSHZ2, HIVEP3, SNAP91, MYL4, GABRB3, TNNC1, CYP26B1, TRHDE, ZCCHC12, YME1L1, DNM3, CNTN6, CHORDC1, RUSC1, PPP2R2C, AGTPBP1, CABP1, KCNQ5, PPP3R1, CXCL12, GRIK1, RFXAP, ZNRF2, JPH4, TMTC4, SUSD2, PAPPA2, FBXO9, TRIM32, BACE1, MEF2A, KCNH1, MGST3, IRAK1BP1, ATP2A2, RUFY2, GABARAPL2, RTN1, GRIA1, GPR12, GPRIN1, PITPNM3, RTN4R, STK11, FABP3, CAMK2A, HOOK2, PTHLH, CCN3, TRPC4, GRM2, NPY, PRRT3, MAP3K12, PACSIN1, NKRF, ZDHHC23, GLRA2, GPR6, SLC17A7, CACNA2D1, VASH2, CAMK2B, AP1S2, MAP3K5, CALM1, CCDC71, GRIA4, PLXND1, CPNE6, BBS4, NPNT, STOML1, ANXA7, HERC1, SYNJ1, SMARCAL1, SH3GL2, FLNB, TLN2, BRSK2, PPP1R11, JAKMIP2, KCNQ2, ZBTB45, OCIAD2, NR4A3, CABLES2, GALNT9, ISL1, TSPAN5, NIP7, NIPSNAP1, PDIK1L, RBBP6, TRAPPC6B, NTNG1, NMNAT2, COCH, KL, WNT9A, DGKE, NFYB, DLX1, CACNG3, FGF12, RGS8, NAE1, VAV2, NPRL2, ASIC2, HTR5A, DCUN1D5, SPATA2L, DSP, ARHGAP15, RIC8B, B3GALT2, HK1, PJA2, SEPTIN3, NPTN, RND1, NCALD, CRH, FSTL5, NUB1, TNRC6C, MAPT, AP2B1, LSM11, CD34, ITGA3, CRMP1, MAGI1, RHEBL1, PDGFB, EEF1A2, FST, SMARCA2, CBLN4, SYT4, MGAT4B, HOOK1, GNE, CDK17, NPTX2, PANX2, MAPK8IP2, LRRTM4, PDE10A, IQSEC2, NCDN, GSK3B, CHM, CITED2, SPOCK2, RPL15, KALRN, NDEL1, LIMK2, NEMF, FOXJ3, MAST1, AFF3, DPYSL3, EGR4, RASSF3, AP2M1, SSX2IP, SOWAHB, TRIM33, CDKN1A, PRPS1, TASP1, ADAR, KLHL29, MN1, TES, CHD5, ARMCX3, KCNC2, SLC9A5, HPCAL1, MAPK1, SESTD1, ATP6V0A1, LRRFIP1, RGS19, PDP1, PRPF31, UBE2V2, SGPP2, SMYD5, RSPO2, OSBPL6, SUGP2, NRIP3, ESRRG, DCAF7, ITFG1, PNMA2, ASTN2, UBE2W, ZRSR2, ZMYND19, ARK2C, GSPT2, TOMM70, STC1, ADGRL2, LYNX1, NRSN2, NELL2, CCDC112, SOSTDC1, KHDRBS2, ARHGDIB, TRIM46, PJA1, BDNF, UBE3C, PLS3, DYRK2, WDR17, TENM2, ST6GAL2, TRO, REEP1, HPCAL4, ACKR1, CAMKV, INPP4B, SYNGR1, PPP1R14C, TMEM35A, QTMAN, TMEM169, TBCA, FBXW9, PRMT2, SULT4A1, TRIM67, AKAP6, FXYD5, PARP6, WNT4, GFOD2, PDZD2, TNIK, KCNIP2, TSR2, GNAZ, NEGR1, BLOC1S6, ACTN2, RAMP3, CHRNA3, PPP1R1B, DUSP4, FBXO11, SYT1, SLC4A3, RAI14, ADD2, GAB2, ABI2, HS3ST2, TIAM2, BEAN1, USP13, CORO1A, RASGEF1C, LRRC3, SLC24A3, CNTN3, CAMTA1, CLSTN3, NSD3, DENND3, NAPG, CBX6, KCNC1, BTBD10, EHBP1L1, BYSL, USP46, DPP10, DAPK1, ATP1A3, PSIP1, RBBP7, ATL1, ACSL4, PFKP, FLRT3, CTNNA2, USP9X, CALM3, NUCB2, CACNB1, ERC2, SERGEF, MCUB, FIBCD1, TMEM41A, VKORC1L1, GOT1, HTR1B, PAPOLG, NECAP1, ARHGEF7, SLC35F4, NECAB3, ARPC3, EGFL7, NEDD4L, GPR39, RHBDL1, CDH7, DIRAS2, UCHL1, ST8SIA3, STK32C, CROCC, CHD3, EPHB2, KCND2, GABRD, HPCA, CNTN4, MBD5, WIPF3, LIN7B, GPR88, AMPH, CSNK1G1, DLAT, DIRAS1, STXBP5, WDR48, HS6ST2, ZMAT4, CDH9, NDUFA10, RPL23A, TMEM64, DCAF6, RTN4RL2, KCNJ3, NCOA7, STX3, FSD1, USP14, SLC6A15, RXRG, GRIN1, SLC25A12, OLFM3, NCAM1, RANGAP1, UBE2O, GAP43, ICA1L, NTS, PRICKLE2, RGS2, CBLN1, BCL11A, TUBG2, EFNB2, GREM2, CYB561, MPPED1, SYNE1, TMEM183A, INPP1, CPLX1, SYN1, CELF4, CPLX2, RAP1GAP2, RUFY3, CDHR1, ATP6AP2, YKT6, WDR37, CX3CL1, KCNMB4, MAF, SERTAD4, BTBD6, GLCCI1, ENTPD4, CHGA, PPFIA4, SP8, CARTPT, NRSN1, GRIA3, SULF1, SYNM, NAGK, LMO3, CALY, SP4, GPRASP1, CELF5, ME3, SPIN1, LGI1, RIMBP2, ACTR3, SGIP1, ENSA, KLF16, SH3YL1, CD200, CDH8, CELF6, PWP2, PRRG3, TPM3, TRPM2, CELSR3, AAK1, UAP1, GOLT1B, DOC2A, CADPS, STX1A, SPINT2, RESP18, SETD5, DPYSL5, OTUB1, TAMALIN, MLLT11, CERS4, KCNH2, BSN, SLC25A14, OGN, SNRPN, NAP1L3, SNAP25, B4GALNT1, ASNS, ATP2B1, BASP1, RIMS3, GABRA3, PDE2A, BAG4, ATP5IF1, TSPAN13, ST3GAL5, GPR26, FYTTD1, TRAPPC5, SNCA, TUSC3, SYNPO, CASD1, TIMP2, PLCXD2, MAP2K4, USP15, NAT14, PTK2B, MPPE1, ATP10A, AP1G1, NAP1L5, LGI2, USP7, NECAB1, EFNA5, TSPYL4, EVL, ACOT9, GRB10, GPR22, GMCL1, AJAP1, CNKSR2, MPP3, RASL11B, FBXO31, TAC1, SMS, VPS45, PPM1A, ATP6V1G2, TTC9, MACROH2A2, CYS1, TBPL1, MARK1, MYO1B, BBS5, CSTF3, HACE1, DNAJC6, ARID4A, GFRA2, KLF5, CHCHD6, TMX4, CELSR2, LRFN2, NEFM, PROKR2, CDS1, TMEM181, TLN1, SUB1, MTMR7, TSNAX, PABPC1, STRBP, SLC7A8, SSTR2, YWHAH, RERG, EGR2, SYNJ2BP, RTN2, TRPC3, USP12, CCNC, PTPRN, RTN4RL1, PLVAP, PDE4D, HSDL1, AP3B2, SLA, EIF1AY, EPHA3, IRGQ, SCG5, PTPN3, YWHAZ, TSPOAP1, RUNX1T1, NUDCD3, ADARB1, SLC12A5, STXBP5L, PKIB, MYO9A, SLC32A1, KIF2A, NRGN, RAB9B, HAP1, MAL2, DTL, SLC6A17, NEFH, RANBP6, RELN, KCTD8, TBR1, TMSB10, CRYM, PTGER3, DYNC1I1, NELL1, LMO7, ZSWIM1, CACNB3, GMPS, WDR47, RGMB, KCNA5, FRMD3, ENC1, RIMS1, SHOC2, ARMC8, BEX2, SAMD12, VAMP2, ARFIP2, RAB27B, SMARCA1, CCNI, ATP8A2, NRIP1, KCNIP4, THSD7B, GNAL, NEUROD6, AP3M2, MAPK11, OGFRL1, HIVEP2, SLC60A1, ARMCX2, SH2D5, DMXL2, OPRL1, CDK14, SS18L1, RAD23B, NPY5R, BEX4, EPHA8, GABARAPL1, CDC42, SLF1, CNTNAP2, DGCR8, NTRK2, CDH22, PCDHB7, TNPO2, SEZ6L2, ITPKA, SVOP, CREG2, BCL11B, TMED8, AK5, ST8SIA1, STMN3, FOSL2, EPC2, NARS1, DOCK3, ISLR2, FRAT2, PPFIA2, MAP3K9, ADSS2, YWHAB, CPEB3, CRHBP, CTTNBP2, PPP1R12B, NDFIP1, ADGRG2, ATF2, NBEA, PCP4, NXPH3, TRIM3, KBTBD7, PNCK, EPHA7, SLITRK1, PDXP, ATP6V1A, PNPO, TRANK1, SERBP1, NCS1, ARRB2, TPM1, SYNGR3, CD99L2, C2CD2L, IPO4, CAMKK2, CAMK1D, MAP4K5, HDGFL3, SLC2A13, NECTIN3, NPAS4, ERC1, SNX16, LZTFL1, SCG2, ATRNL1, TTC9B, DGKZ, GUCY1A1, WFS1, WSB2, PNMA1, GNB1, LINGO1, PPP2R5E, FBXO41, LRFN5, CACNA2D3, DNM1, PKIA, RAB3IP, FBXO45, ARF3, AKT3, TTC3, MMP17, KCNT1, TMEM74, ATP6V1B2, ZBTB10, KIFAP3, MGAT5B, RASGRP1, PRKAR2B, LY6H, RPS6KA2, LSM8, DNAJB5, SLC30A3, FLOT2, REM2, WAC, ARAF, NXPH1, DENR, INA, NUCKS1, EFNA3, CAMK1G, DNM1L, GNG3, PTPRK, SLC1A6, WDR77, SCN1A, PRKCH, MAPRE2, CHGB, NTSR1, PGRMC1, RAC3, SFRP4, ATP6V1C1, ZBTB11, ZMYM3, CCDC120, SLC9A6, MAT2A, FXYD7, TTC7B, SYT16, HCRTR1, GPSM1, HECW1, ST8SIA6, COX6A2, HSBP1, CALB2, NCEH1, FEZF2, GPR85, DENND2A, LRRC4C, SYP, MECP2, OLFM2, CDKN2D, PLCH1, KCNAB2, LMO4, CYP4X1, EBF3, MAPK10, PRSS12, L1CAM, CACNA1A, MKRN1, PTPRR, MARCHF4, SLC2A6, LYSMD4, PLXNA1, MTMR4, PITPNA, NRXN3, KLHL12, ARHGAP6, SMPD3, PPP3CB, AP2A2, PRUNE1, SEMA3E, TRAFD1, THY1, RAB15, PTPRN2, NFX1, GNG13, PRKAB2, SCN3A, SLCO5A1, CDH13, SLIT3, SH3RF3, CAMK2D, TBC1D9, CHMP2B, APAF1, DLG4, ELAVL2, MYO5A, ACVR1B, CDH15, CPLX3, PLCB4, PDZD4, NALF2, IVNS1ABP, HPRT1, SLC2A3, LY6E, CDADC1, RNF11, SLC17A6, RBP4, CIAPIN1, XPR1, OSBPL5, DHPS, CCNT2, TFPI, PIGK, SCN8A, OTUD7A, RASGEF1A, CCK, CALB1, HAS3, GNAQ, EPHB6, SOCS2, MSC, RGS7BP, RHOT1, RAB14, MADD, RPH3A, ACO1, PTBP2, ADARB2, RASGRF1, PCBP3, CNR1, FADD, SEMA3C, LRRN2, CRHR1, FLRT2, NNMT, NEXN, RPL23, VGF, RPS6KL1, IDH3A, RNMT, SYT9, ATXN1, GABRA5, KLHL22, RBMS3, LONRF2, SLC25A22, PCNX1, LRP11, RAB3A, NSMCE3, CLSTN1, MSRA, ASAP1, NPR3, LANCL2, ICA1, PRKAA2, NPTXR, PLK2, UNC5D, APBA1, BAIAP3, PLCXD1, SLC7A3, AGAP3, TUBA1B, DDN, TAB3, LHFPL4, RAB26, NICN1, MAGEE1, CGREF1, INPP5F, TIPE1, TBC1D24, RGS11, CXXC4, EIF4A2, KIF3A, STMN1, DNAJA1, TNKS2, TBC1D25, CPNE5, SACS, SLC8A1, ARG2, SCN4B, KCNF1, ADAMTS3, HABP4, PGBD5, CACNA1G, RIMS4, MYCN, HS6ST1, VIP, NR4A2, KCNMB2, SLC36A1, NDRG4, MEF2D, PPM1H, DDX5, PSD, YWHAG, FOXP1, SLC4A10, RLF, GARNL3, FOXP2, RIT2, GGA2, PCSK2, DOK4, GAD1, FILIP1, RGS4, BAIAP2, LST1, KCNA4, LPL, PDE1A, SNX10, TSHZ3, DCK, FAT4, KIFC2, PLA2G15, CHCHD4, SEPTIN11, STMN2, CACNG2, NPY2R, EGR3, ASXL1, MYH10, NPY1R, PRKAR1B, LRRTM1, GRAMD1B, HCN1, CACNA1E, UBE2N, ELMOD1, TSPYL1, ZBTB14, KCNV1, LCMT1, PRKCB, VDAC3, DHX57, R3HDM2, ACVR2A, CELF2, TIAM1, HRK, MOXD1, KLHL8, LRRTM3, IKZF4, CNTNAP4, NSF, SEC61A2, CHN1, TCF20, GABRG2, SNCB, CACNG5, CISH, ACHE, CAMK4, ABCG4, CELF1, CACNB2, SLC39A10, DNAJC5, DGKD, FRY, DGKG, STXBP1, NTF3, PACS1, LMO1, MAX, FGF14, YPEL1, GABRA1, JPH3, PDLIM7, PTEN, SLC6A7, REEP2, GRM5, PTPN5, SORCS3, ZIK1, RAB11FIP5, RAB40B, ARMC10, DLGAP4, PGM2L1, PRRT1, NANOS1, FGF9, CAND1, SV2B, CDK5R1, EXOC6, SLC7A4, MEF2C, TTC19, GRP, LHX9, GRIA2, TM6SF1, RABGEF1, G3BP2, EID2, SYNPR, WDR54, CHRM1, BOK, JPT1, NDN
Column: 12031_2015_641_MOESM8_ESM.xls-Sheet1-Unnamed_2

Paper: PMC4644211 (part 1 of 11)
